Source: Rummagene, which extracts columns of genes from supplementary tables. Genes are given as human symbols even where the study used another organism, and not in the table's order.

Genes (16): CHD4, CTBP2, DDX23, HSPB8, NFIX, PARP1, PIN4, PML, POLR2A, SGPL1, SP100, SRRT, SUMO2, THOC7, TOP1, TRRAP
Column: mbo004183982st2.xlsx-KOS_1h_human-Protein_ID

Genes (29): CAPN1, CHD4, CSNK2A1, CTBP2, DDX23, H1-1, H1-4, HP1BP3, INTS1, LIG3, NFIX, NUCLEOLIN, PARP1, PARP14, PML, POLR2A, RPA1, SGPL1, SMARCA4, SMARCC2, SMCHD1, SP100, SRRT, SUMO2, SUPT16H, THOC7, TOP1, TRRAP, USP39
Column: mbo004183982st2.xlsx-KOS_1h_human-Gene_name

Genes (64): ALYREF, CENPV, CHD2, CHD4, CPSF1, CPSF3, CSNK2B, CSTF3, CUL4B, DEK, EMD, H1-0, H2AC25, H2AX, HM13, HSPB8, INTS10, INTS11, INTS7, LEMD2, LMNB1, LMNB2, MED1, MED12, MED14, MED16, MED17, MED20, MED23, MED24, MED25, MED27, MED30, MED6, PARP1, PDS5B, PELP1, PIN4, POLR2A, POLR2B, POLR2C, RBM14, RBMX, SAFB, SF3B2, SMC1A, SMC3, SRRT, SRSF9, SSRP1, STAG2, SUPT5H, SUPT6H, TEX10, THOC1, THOC2, THOC3, THOC5, THOC7, TOP1, TRRAP, UBTF, WDR18, WDR82
Column: mbo004183982st2.xlsx-KOS_2h_human-Protein_ID

Genes (98): ALYREF, ATAD3B, CAPN1, CAPNS1, CENPV, CHD2, CHD4, COL1A1, CPSF1, CPSF3, CSNK2A1, CSNK2A2, CSNK2B, CSTF3, CUL4B, DEK, EMD, H1-0, H1-1, H1-3, H1-4, H1-5, H2AX, H3-3A, HNRNPH2, HP1BP3, HSPD1, IFI16, INTS1, INTS10, INTS11, INTS2, INTS3, INTS4, INTS6, INTS7, LEMD2, LIG3, LMNB1, LMNB2, MACROH2A2, MED1, MED12, MED14, MED16, MED17, MED20, MED23, MED24, MED25, MED27, MED30, MED6, MTREX, PARP1, PARP14, PDS5B, PELP1, POLR2A, POLR2B, POLR2C, PPP2R1A, PRPF4, PRPF40A, RBM14, RBMX, RPA1, RPL6, SAFB, SERBP1, SF3B2, SMARCA4, SMARCC2, SMC1A, SMC3, SMCHD1, SRRT, SRSF9, SSRP1, STAG2, SUPT16H, SUPT5H, SUPT6H, TEX10, THOC1, THOC2, THOC3, THOC5, THOC7, TMPO, TOP1, TP53BP1, TRRAP, UBTF, VIRMA, WDR18, WDR82, YBX1
Column: mbo004183982st2.xlsx-KOS_2h_human-Gene_name

Genes (54): CDK9, CHD2, CPSF1, CPSF2, CPSF3, CSNK2B, CSTF3, CTR9, DDX21, DEK, ERCC3, G3BP2, INTS7, INTS8, KDM1A, LEMD2, MED1, MED12, MED14, MED16, MED17, MED20, MED23, MED24, MED25, MED27, MED31, MRE11, PARP1, PCNA, PDS5B, PIN4, PNKP, POLR2A, POLR2B, POLR2C, RAD50, RBM25, SAFB, SIN3A, SSRP1, SUPT5H, SUPT6H, SYMPK, TEX10, THOC2, THOC3, THOC5, THOC7, TOP1, TOP2A, TRRAP, UBTF, WDR33
Column: mbo004183982st2.xlsx-KOS_3h_human-Protein_ID

Genes (73): ACTL6A, CAPN1, CDK9, CFL2, CHD2, CPSF1, CPSF2, CPSF3, CSNK2A1, CSNK2A2, CSNK2B, CSTF3, CTR9, DDX21, DEK, ERCC3, FBL, G3BP2, GTF3C1, IFI16, INTS1, INTS3, INTS7, INTS8, KDM1A, LEMD2, LIG3, MED1, MED12, MED14, MED16, MED17, MED20, MED23, MED24, MED25, MED27, MED31, MRE11, MTREX, MYBBP1A, PARP1, PARP14, PCNA, PDS5B, PNKP, POLR2A, POLR2B, POLR2C, PPP2R1A, RAD50, RBM25, RPA1, RSL1D1, SAFB, SIN3A, SMARCC2, SSRP1, SUPT16H, SUPT5H, SUPT6H, SYMPK, TEX10, THOC2, THOC3, THOC5, THOC7, TMPO, TOP1, TOP2A, TRRAP, UBTF, WDR33
Column: mbo004183982st2.xlsx-KOS_3h_human-Gene_name

Genes (79): ABCD3, AIFM1, ALYREF, APEX1, ASCC3, BAZ1B, CDC5L, CDK9, CHTOP, CKAP5, CPSF1, DDX21, DDX23, DEK, EMD, ERCC3, FHL2, G3BP1, GNAI1, GPC1, GTF2I, H2AZ1, HACD3, HDAC1, HNRNPF, HSPB8, LEMD2, MAGOHB, MAP1A, MAP1B, MAP4, MBOAT7, MSH2, MTA2, NAT10, NF1, NMT1, PABPC4, PARP1, PDS5B, PELP1, PIN4, PLOD1, PLOD3, PLRG1, PNKP, POLR2A, PSPC1, RBBP4, RBPJ, SAFB, SMC1A, SMC3, SMU1, SRPRA, SRSF3, SRSF9, SSRP1, STAG1, STAG2, STT3B, SURF4, SYMPK, SYNE3, TECR, THOC2, THOC6, TOP1, TOP2B, TRA2B, TRAM1, TRIO, TRIOBP, TRRAP, U2SURP, UACA, UPF1, XRCC1, ZFR
Column: mbo004183982st2.xlsx-KOS_6h_human-Protein_ID

Genes (121): ABCD3, ACTL6A, AIFM1, ALYREF, APEX1, ASCC3, ATAD3B, BAZ1B, CAPN1, CAPNS1, CCAR2, CDC5L, CDK9, CHTOP, CKAP5, COL18A1, CPSF1, CSNK2A1, DDX21, DDX23, DEK, DNAJC13, DYNLL1, EIF2S2, EMD, ERCC3, FBL, FHL2, G3BP1, GNAI1, GPC1, GTF2I, H1-1, H1-4, H2AC18, H2AZ1, H2BC17, HACD3, HDAC1, HNRNPF, HP1BP3, IARS1, IGF2BP1, IGF2BP3, INTS1, LEMD2, LIG3, MAGOHB, MAP1A, MAP1B, MAP4, MBOAT7, MSH2, MTA2, MYBBP1A, NAT10, NF1, NIPSNAP1, NMT1, PABPC4, PARP1, PARP14, PDS5B, PELP1, PLOD1, PLOD3, PLRG1, PNKP, POLR2A, PRP4K, PSPC1, RBBP4, RBPJ, RECQL, RPA1, S100A10, S100A11, SAFB, SLC25A1, SLC25A11, SLC25A3, SMARCA1, SMARCA4, SMARCA5, SMARCC2, SMC1A, SMC3, SMCHD1, SMU1, SPATS2L, SRPRA, SRSF3, SRSF9, SSRP1, STAG1, STAG2, STT3B, SUPT16H, SURF4, SYMPK, SYNE3, TECR, THOC2, THOC6, TMEM214, TMPO, TOP1, TOP2B, TRA2B, TRAM1, TRIO, TRIOBP, TRRAP, U2SURP, UACA, UPF1, USP39, UTRN, XRCC1, YWHAH, ZFR
Column: mbo004183982st2.xlsx-KOS_6h_human-Gene_name

Genes (52): AIFM1, CBX3, CDC5L, CHD4, CPSF1, CPSF3, DDX21, DDX46, DEK, DTX3L, EXOC2, H1-0, HKDC1, HSD17B10, INTS10, INTS8, LEMD2, MAP1A, MED12, NOP56, PABPC4, PARP1, PARP9, PDS5B, PIN4, PNKP, POLR2A, POLR2B, PRPF3, PTK2, RBBP4, RBM25, RBM39, RBMS2, SGPL1, SNX9, SRRT, SRSF3, SRSF9, SSRP1, SUPT6H, SYMPK, TECR, THOC2, THOC3, THOC7, TOP1, TOP2B, TRIO, TRRAP, U2SURP, UBTF
Column: mbo004183982st2.xlsx-n12_3h_human-Protein_ID

Genes (79): ACTL6A, AIFM1, ARID1A, CAPN1, CBX3, CDC5L, CHD4, COL4A1, CPSF1, CPSF3, CSNK2A1, CTNNBL1, DDX21, DDX46, DEK, DTX3L, EIF4G1, EXOC2, FBL, H1-0, HKDC1, HSD17B10, IMPDH2, INTS1, INTS10, INTS3, INTS8, LEMD2, LIG3, MAP1A, MAP4K4, MED12, NOP56, OSBPL8, PABPC4, PARP1, PARP14, PARP9, PDS5B, PHLDB1, PLEKHA5, PNKP, PNN, POLR2A, POLR2B, PRP4K, PRPF3, PTK2, RBBP4, RBM25, RBM39, RBMS2, RPA1, RPA2, RPS24, SGPL1, SMARCA4, SMCHD1, SNRNP70, SNX9, SRRT, SRSF3, SRSF9, SSRP1, SUPT16H, SUPT6H, SYMPK, TECR, THOC2, THOC3, THOC7, TMPO, TOP1, TOP2B, TRIO, TRRAP, U2SURP, UBTF, USP39
Column: mbo004183982st2.xlsx-n12_3h_human-Gene_name

Genes (195): ABCD3, ADAR, ALYREF, ANXA6, API5, ATM, BANF1, BAZ1A, BAZ1B, CBX3, CCAR1, CDC42, CDC5L, CDC73, CENPV, CETN2, CHD2, CHD3, CHD4, CHTOP, CPNE3, CPSF1, CSTF3, CTBP1, CTBP2, CTCF, CTR9, DDX18, DDX21, DDX23, DDX3Y, DDX46, DDX50, DEK, DHX15, DKC1, EBNA1BP2, EMC2, EMG1, EP400, ERCC2, ERCC3, G3BP1, GNL3, GREM1, GTPBP4, H1-0, H1-10, H2AC25, H2AZ1, HDAC2, HMGB1, HNRNPF, INO80, INTS10, INTS11, INTS5, INTS7, INTS8, KDM1A, KIF2A, LAS1L, LMF2, MAGT1, MAP1A, MDN1, MED1, MED12, MED14, MED16, MED17, MED22, MED23, MED24, MED25, MED27, MED30, MED4, MED6, MOGS, MRTO4, MSH2, MSH3, MSH6, MTA1, MTA2, NAT10, NCBP1, NCOA5, NFIC, NFIX, NIP7, NMT1, NOC2L, NOL11, NOL6, NOP10, NOP2, NOP56, NOP58, PARP1, PBRM1, PCBP2, PCNA, PDCD11, PDS5B, PELP1, PHF5A, PIN4, PLOD1, PLRG1, POLR2A, POLR2B, PPP1CB, PPP1R3A, PRPF3, PRPF31, PSPC1, PUF60, PWP2, RAD21, RAD50, RBBP4, RBM14, RBM15, RBM25, RBM39, RBM8A, RBPJ, RCC1, RPA1, RPA2, RPF2, RPP30, RRP12, RRS1, SAFB, SAFB2, SF3B1, SF3B2, SLTM, SMAD3, SMC1A, SMC3, SMU1, SNRPA, SRPRA, SRRT, SRSF1, SRSF2, SRSF3, SRSF4, SRSF7, SRSF9, SSRP1, STAG1, STAG2, STT3B, SUPT5H, SUPT6H, SYMPK, TAF2, TBL3, TECR, TEX10, TFAM, TFCP2, THOC1, THOC2, THOC3, THOC6, THOC7, TMCO1, TOP1, TOP2A, TOP2B, TRA2B, TRIM28, TRIP12, TRPV2, TRRAP, U2AF1, U2SURP, UBTF, UTP20, WDR36, WDR43, WDR75, WDR82, XPC, XRCC1, XRCC5, XRCC6, YLPM1, ZFR
Column: mbo004183982st2.xlsx-KOS_EdC_6h_human-Protein_ID

Genes (279): ABCD3, ACTL6A, ADAR, ALYREF, ANXA6, API5, ARID1A, ATM, BANF1, BAZ1A, BAZ1B, BRIX1, CBFB, CBX3, CCAR1, CCT2, CDC42, CDC5L, CDC73, CDKN1A, CENPV, CETN2, CFL2, CHD2, CHD3, CHD4, CHTOP, CPNE3, CPSF1, CSNK2A1, CSTF3, CTBP1, CTBP2, CTCF, CTNNBL1, CTR9, DDX18, DDX21, DDX23, DDX3Y, DDX46, DDX50, DEK, DHX15, DKC1, DNAJC10, EBNA1BP2, EMC2, EMG1, EP400, ERCC2, ERCC3, EZR, FBL, FNDC3B, G3BP1, GNL3, GREM1, GTF2H3, GTF2H4, GTF3C1, GTF3C3, GTF3C4, GTPBP4, H1-0, H1-10, H1-2, H1-5, H2AC6, H2AZ1, HDAC2, HEATR1, HMGB1, HNRNPDL, HNRNPF, HNRNPUL1, HP1BP3, IGF2BP2, IK, INO80, INTS1, INTS10, INTS11, INTS2, INTS3, INTS4, INTS5, INTS6, INTS7, INTS8, KDM1A, KIF2A, LAS1L, LIG3, LMF2, MACROH2A1, MACROH2A2, MAGT1, MAP1A, MDN1, MED1, MED12, MED14, MED16, MED17, MED22, MED23, MED24, MED25, MED27, MED30, MED4, MED6, MOGS, MRTO4, MSH2, MSH3, MSH6, MSN, MTA1, MTA2, MTREX, MYBBP1A, MYL12B, NAT10, NCBP1, NCOA5, NFIC, NFIX, NIP7, NMT1, NOC2L, NOL11, NOL6, NOP10, NOP2, NOP56, NOP58, NR2F2, PARP1, PARP14, PBRM1, PCBP2, PCNA, PDCD11, PDS5B, PELP1, PES1, PHF5A, PLOD1, PLRG1, PNN, POLR1A, POLR1B, POLR2A, POLR2B, PPP1CB, PPP1CC, PRP4K, PRPF3, PRPF31, PSPC1, PTDSS1, PUF60, PUM3, PWP2, RAD21, RAD50, RBBP4, RBM12B, RBM14, RBM15, RBM25, RBM39, RBM8A, RBMXL1, RBPJ, RCC1, RDX, RECQL, RPF2, RPL26L1, RPL31, RPL32, RPL35, RPL37, RPL6, RPL7L1, RPP30, RPS24, RRP12, RRP9, RRS1, RSL1D1, RTRAF, RUVBL1, RUVBL2, S100A10, SAFB, SAFB2, SF3B1, SF3B2, SLTM, SMAD3, SMARCA1, SMARCA2, SMARCA4, SMARCA5, SMARCC2, SMC1A, SMC3, SMCHD1, SMU1, SNRNP70, SNRPA, SNRPB, SNU13, SRPRA, SRRT, SRSF1, SRSF10, SRSF2, SRSF3, SRSF4, SRSF7, SRSF9, SSRP1, STAG1, STAG2, STT3B, SUPT16H, SUPT5H, SUPT6H, SYMPK, TAF2, TBL3, TECR, TEX10, TFAM, TFCP2, THOC1, THOC2, THOC3, THOC6, THOC7, TMCO1, TMPO, TOP1, TOP2A, TOP2B, TRA2B, TRIM28, TRIP12, TRPV2, TRRAP, TSLIG3A, U2AF1, U2SURP, UBP1, UBTF, USP39, UTP20, VIRMA, WDR36, WDR43, WDR75, WDR82, XPC, XRCC1, XRCC5, XRCC6, YBX1, YLPM1, YTHDF2, YY1, ZBTB7A, ZFR, ZNF326, ZNF638
Column: mbo004183982st2.xlsx-KOS_EdC_6h_human-Gene_name

Paper: PMC6050965
